Paper: PMC9935822
Source: Rummagene, which extracts columns of genes from supplementary tables. Genes are given as human symbols even where the study used another organism, and not in the table's order.

Column: fendo-14-1110995.nxml--Target
Caption: degree value ≥ 20 and betweenness centrality > 0.02 as key therapeutic targets ( **Table 2**)  Key targets of SZC in the treatment of EmsESR1AKT1PTGS2EGFRSRCARMMP9CYP19A1CYP3A4
Genes (9): AKT1 AR CYP19A1 CYP3A4 EGFR ESR1 MMP9 PTGS2 SRC

Column: Table_1.xlsx-Supplementary_Table_S3-Unnamed_1
Caption: normalized to those of ACTB. The primer sequences of these genes are provided in **Supplementary Table S1**  Click here for additional data file
Genes (50): ABCB1 ABCC1 ABCG2 ACHE ADORA1 ADORA2A ADORA3 AHR AKR1B1 AKR1B10 ALOX5 APP AR CA1 CA12 CA14 CA2 CA4 CA6 CA7 CA9 CBR1 CDK6 CFTR CHRNA7 CSNK2A1 CYP19A1 CYP1B1 EGFR ESR1 ESR2 FLT3 GSK3B HSD17B1 MAOA MAOB NOX4 NQO2 PARP1 PTGS1 PTGS2 SHBG SLC6A2 SYK TERT TNKS TNKS2 TTR TUBB1 XDH

Column: Table_1.xlsx-Supplementary_Table_S4-Supplementary_Table_S4; Table_1.xlsx-Supplementary_Table_S5-Unnamed_7; Table_1.xlsx-Supplementary_Table_S5-Unnamed_15
Caption: normalized to those of ACTB. The primer sequences of these genes are provided in **Supplementary Table S1**  Click here for additional data file
Genes (52): ABCB1 ABCG2 AHR AKR1B1 AKR1C1 AKR1C3 AKR1C4 AKT1 ALOX15 ALOX5 APEX1 AR AURKB AXL CDK1 CDK6 CHRNA7 CXCR1 CYP17A1 CYP19A1 CYP1A2 CYP1B1 CYP2C19 CYP2C9 CYP3A4 DAPK1 EGFR ESR1 ESR2 F2 GSK3B HMGCR HSD17B1 HSD17B2 IGF1R KDR MET MMP13 MMP2 MMP3 MMP9 MPO PIK3CA PLK1 PTGS1 PTGS2 PTK2 RORC SHBG SRC TOP2A XDH
